Source: Rummagene, which extracts columns of genes from supplementary tables. Genes are given as human symbols even where the study used another organism, and not in the table's order.

Genes (7): CYP1A2 CYP2B6 CYP2C19 CYP2C8 CYP2C9 CYP2D6 PPIG
Column: jm4c02394_si_001.pdf-10-Unnamed_0

Genes (6): CYP1A2 CYP2B6 CYP2C19 CYP2C8 CYP2C9 CYP2D6
Column: jm4c02394_si_001.pdf-11-CYP_Isoform; jm4c02394_si_001.pdf-12-CYP

Paper: PMC11726676
